Paper: PMC11734915
Source: Rummagene, which extracts columns of genes from supplementary tables. Genes are given as human symbols even where the study used another organism, and not in the table's order.

Column: pgen.1011532.s025.xlsx-2900_transcripts_sort_by_ratio-Unnamed_11
Genes (504): ANKZF1 BAZ1A BAZ1B BAZ2A BAZ2B CASZ1 CIZ1 CNBP DBF4 DBF4B DZIP1 DZIP1L DZIP3 FEZF1 FEZF2 FIZ1 FLYWCH1 GATAD1 GATAD2A GATAD2B GLI1 GLI2 GLI3 GLI4 GLIS1 GLIS2 GLIS3 GZF1 HELZ HELZ2 IKZF1 IKZF2 IKZF3 IKZF4 IKZF5 JAZF1 LIMS1 LIMS2 MAZ MORC1 MORC2 MORC3 MZF1 NANOS1 NANOS2 NOAZFP OVOL2 OVOL3 PATZ1 PIKFYVE PLAG1 PLAGL1 PLAGL2 RBAK RBCK1 RCHY1 SCAND3 ST18 SWSAP1 TRAFD1 TSHZ1 TSHZ2 TSHZ3 TSLIG1 TUT4 TUT7 UNK UNKL VEZF1 WIZ ZBBX ZBED2 ZBED3 ZBED4 ZBED5 ZBTB1 ZBTB10 ZBTB11 ZBTB12 ZBTB14 ZBTB16 ZBTB17 ZBTB18 ZBTB2 ZBTB20 ZBTB21 ZBTB22 ZBTB24 ZBTB25 ZBTB26 ZBTB3 ZBTB32 ZBTB34 ZBTB35 ZBTB37 ZBTB38 ZBTB39 ZBTB4 ZBTB40 ZBTB41 ZBTB43 ZBTB44 ZBTB45 ZBTB46 ZBTB47 ZBTB48 ZBTB49 ZBTB5 ZBTB6 ZBTB7A ZBTB7B ZBTB7C ZBTB8A ZBTB8B ZBTB9 ZC2HC1A ZC2HC1B ZC2HC1C ZC3H10 ZC3H11A ZC3H12A ZC3H12C ZC3H12D ZC3H13 ZC3H14 ZC3H15 ZC3H18 ZC3H3 ZC3H4 ZC3H6 ZC3H7A ZC3H7B ZC3H8 ZC3HAV1 ZC3HAV1L ZC3HC1 ZCCHC10 ZCCHC14 ZCCHC17 ZCCHC2 ZCCHC24 ZCCHC3 ZCCHC4 ZCCHC7 ZCCHC8 ZCCHC9 ZCRB1 ZCWPW1 ZCWPW2 ZDBF2 ZDHHC1 ZDHHC12 ZDHHC13 ZDHHC14 ZDHHC16 ZDHHC17 ZDHHC18 ZDHHC19 ZDHHC2 ZDHHC20 ZDHHC21 ZDHHC22 ZDHHC23 ZDHHC24 ZDHHC3 ZDHHC5 ZDHHC6 ZDHHC7 ZDHHC8 ZEB1 ZEB2 ZFAND1 ZFAND2A ZFAND2B ZFAND3 ZFAND4 ZFAND5 ZFAND6 ZFAT ZFC3H1 ZFHX2 ZFHX3 ZFHX4 ZFP1 ZFP14 ZFP37 ZFP42 ZFP57 ZFP62 ZFP64 ZFP69B ZFP90 ZFP91 ZFPL1 ZFPM1 ZFPM2 ZFR ZFR2 ZFYVE1 ZFYVE16 ZFYVE19 ZFYVE26 ZFYVE27 ZFYVE28 ZFYVE9 ZGPAT ZGRF1 ZHX1 ZHX2 ZHX3 ZIM2 ZKSCAN1 ZKSCAN2 ZKSCAN4 ZKSCAN5 ZKSCAN7 ZMAT2 ZMAT3 ZMAT4 ZMAT5 ZMIZ1 ZMIZ2 ZMYM1 ZMYM2 ZMYM4 ZMYM5 ZMYM6 ZMYND10 ZMYND11 ZMYND12 ZMYND15 ZMYND8 ZNF10 ZNF106 ZNF112 ZNF114 ZNF12 ZNF132 ZNF133 ZNF134 ZNF135 ZNF140 ZNF142 ZNF143 ZNF146 ZNF148 ZNF165 ZNF169 ZNF174 ZNF175 ZNF18 ZNF180 ZNF181 ZNF184 ZNF189 ZNF19 ZNF197 ZNF2 ZNF200 ZNF202 ZNF205 ZNF207 ZNF212 ZNF213 ZNF215 ZNF217 ZNF219 ZNF22 ZNF23 ZNF232 ZNF236 ZNF239 ZNF24 ZNF248 ZNF25 ZNF251 ZNF260 ZNF263 ZNF276 ZNF277 ZNF280D ZNF281 ZNF282 ZNF283 ZNF286A ZNF287 ZNF292 ZNF296 ZNF3 ZNF300 ZNF304 ZNF316 ZNF317 ZNF318 ZNF319 ZNF32 ZNF322 ZNF329 ZNF331 ZNF333 ZNF335 ZNF33B ZNF34 ZNF341 ZNF346 ZNF35 ZNF354A ZNF358 ZNF362 ZNF365 ZNF366 ZNF367 ZNF37A ZNF382 ZNF383 ZNF384 ZNF385A ZNF385B ZNF385C ZNF385D ZNF391 ZNF395 ZNF397 ZNF404 ZNF407 ZNF408 ZNF410 ZNF414 ZNF416 ZNF423 ZNF425 ZNF428 ZNF432 ZNF436 ZNF438 ZNF444 ZNF445 ZNF446 ZNF45 ZNF451 ZNF462 ZNF467 ZNF469 ZNF470 ZNF471 ZNF473 ZNF48 ZNF483 ZNF484 ZNF488 ZNF496 ZNF500 ZNF503 ZNF507 ZNF510 ZNF511 ZNF512 ZNF512B ZNF513 ZNF514 ZNF516 ZNF518A ZNF518B ZNF521 ZNF524 ZNF526 ZNF527 ZNF529 ZNF536 ZNF541 ZNF554 ZNF558 ZNF565 ZNF566 ZNF567 ZNF568 ZNF570 ZNF572 ZNF574 ZNF575 ZNF576 ZNF577 ZNF579 ZNF581 ZNF582 ZNF583 ZNF584 ZNF592 ZNF593 ZNF594 ZNF597 ZNF598 ZNF599 ZNF605 ZNF608 ZNF609 ZNF614 ZNF615 ZNF618 ZNF622 ZNF623 ZNF624 ZNF628 ZNF629 ZNF638 ZNF639 ZNF641 ZNF644 ZNF646 ZNF652 ZNF653 ZNF654 ZNF655 ZNF658 ZNF660 ZNF662 ZNF664 ZNF667 ZNF668 ZNF671 ZNF672 ZNF683 ZNF687 ZNF688 ZNF689 ZNF691 ZNF692 ZNF697 ZNF7 ZNF70 ZNF703 ZNF704 ZNF706 ZNF710 ZNF713 ZNF74 ZNF740 ZNF746 ZNF750 ZNF76 ZNF764 ZNF768 ZNF770 ZNF771 ZNF774 ZNF775 ZNF777 ZNF782 ZNF783 ZNF784 ZNF786 ZNF787 ZNF789 ZNF79 ZNF792 ZNF8 ZNF800 ZNF804A ZNF804B ZNF821 ZNF827 ZNF829 ZNF831 ZNF835 ZNF84 ZNF853 ZNF862 ZNF865 ZNF883 ZNF891 ZNFX1 ZNHIT1 ZNHIT2 ZNHIT3 ZNHIT6 ZPR1 ZRANB1 ZRANB2 ZRANB3 ZSCAN10 ZSCAN12 ZSCAN16 ZSCAN2 ZSCAN20 ZSCAN23 ZSCAN25 ZSCAN26 ZSCAN29 ZSCAN30 ZSCAN31 ZSCAN4 ZSCAN9 ZSWIM1 ZSWIM2 ZSWIM3 ZSWIM4 ZSWIM5 ZSWIM6 ZSWIM7 ZSWIM8 ZUP1 ZXDC ZZEF1 ZZZ3

Column: pgen.1011532.s025.xlsx-top100_transcripts_sort_by_PA1-Unnamed_11; pgen.1011532.s025.xlsx-top88_transcripts_sort_by_PA1-Unnamed_11
Genes (15): GLI3 IKZF2 PATZ1 PLAGL1 VEZF1 ZBTB7C ZCCHC3 ZEB2 ZFHX4 ZMYND11 ZNF436 ZNF521 ZNF529 ZNF667 ZNF804A

Column: pgen.1011532.s025.xlsx-top100_transcripts_sort_by_PA1-Unnamed_17; pgen.1011532.s025.xlsx-top88_transcripts_sort_by_PA1-Unnamed_17
Genes (19): GLI3 IKZF2 PATZ1 PLAGL1 VEZF1 ZBTB7C ZCCHC3 ZEB2 ZFHX4 ZMYND11 ZNF132 ZNF30 ZNF436 ZNF521 ZNF529 ZNF667 ZNF789 ZNF791 ZNF804A
